Source: Rummagene, which extracts columns of genes from supplementary tables. Genes are given as human symbols even where the study used another organism, and not in the table's order.

Genes (18): NANOG, GAPDH, SOX17, GATA4, INS, GATA6, POU5F1, UCP1, SCD, SOX2, NKX6-1, PDX1, GCG, FOXA2, SST, SREBF1, PTF1A, RXRA
Column: 41467_2024_54151_MOESM1_ESM.pdf-13-Primer

Genes (6): SOX17, PDX1, POU5F1, PTF1A, INS, NKX6-1
Column: 41467_2024_54151_MOESM4_ESM.xlsx-Fig_1-Unnamed_1

Genes (5): NKX6-1, INS, PDX1, GCG, SST
Column: 41467_2024_54151_MOESM4_ESM.xlsx-Fig_2-Unnamed_1

Paper: PMC11557932
